Paper: PMC11224386
Gene lists read by software from the paper's tables and supplementary files (Rummagene). Names were converted to human gene symbols, whatever the organism studied; row order is not kept.

Column: 41392_2024_Article_1851.nxml-Table_2-Biomarker
Genes (17): AFP, ALCAM, CD24, CD44, CD70, CXCR4, ITGA6, ITGB1, ITGB3, LGR5, LINGO2, PLAUR, POU5F1, PROM1, SALL4, SOX2, THY1
